Paper: PMC11525769
Gene lists read by software from the paper's tables and supplementary files (Rummagene). Names were converted to human gene symbols, whatever the organism studied; row order is not kept.

Column: main.nxml-Table_2-Gene_symbol
Genes (7): HMBS, ACVR1, FUNDC2, REXO2, SLC22A23, MT1F, CHN1
